Gene lists read by software from the paper's tables and supplementary files (Rummagene). Names were converted to human gene symbols, whatever the organism studied; row order is not kept.

Genes (6): BAG6, C6orf47, CLIC1, GPANK1, MSH5, PRB3
Column: pone.0319721.s001.xlsx-Acute_toxicity-Unnamed_3

Paper: PMC12431240
